Source: Rummagene, which extracts columns of genes from supplementary tables. Genes are given as human symbols even where the study used another organism, and not in the table's order.

Genes (17): CCNB2, CCNE2, GADD45B, THBS1, RRM2, CHEK1, STEAP3, CHEK2, SFN, ZMAT3, IGFBP3, CDK1, IGF1, TP53INP1, SERPINE1, CD82, CCNB1
Column: 41419_2021_4324_MOESM1_ESM.doc-2-Gene_ID
Caption: patients, BM and high expression of miR-106a were identified as independent risk factors (Table **S1**)  Supplementary figure and table

Genes (16): STEAP3, GADD45B, THBS1, SFN, CD82, CCNB1, CHEK2, CDK1, SERPINE1, CHEK1, ZMAT3, CCNE2, CCNB2, RRM2, IGFBP3, TP53INP1
Column: 41419_2021_4324_MOESM1_ESM.doc-2-Gene_name
Caption: patients, BM and high expression of miR-106a were identified as independent risk factors (Table **S1**)  Supplementary figure and table

Genes (6): MDM4, ZMAT3, IGF1, TP53, TP53INP1, SIRT7
Column: 41419_2021_4324_MOESM1_ESM.doc-4-Primers
Caption: patients, BM and high expression of miR-106a were identified as independent risk factors (Table **S1**)  Supplementary figure and table

Paper: PMC8557209
